Source: Rummagene, which extracts columns of genes from supplementary tables. Genes are given as human symbols even where the study used another organism, and not in the table's order.

Genes (6): HNRNPH3, ACP3, TUFM, CCT2, HNRNPK, IMPDH2
Column: biomedicines-09-01404.nxml--Comparison
Caption: increase in response to DHT or FSK in three repeat experiments (Figure 2 and **Table 1**)  The average density values of proteins that showed significant changes in expression in response to DHT or FSKControlControl vs. DHTTUFMHNRNPH3Control vs. FSKACPPIMPDH2CCT2HNRNPK

Paper: PMC8533394
